Paper: PMC12658794
Source: Rummagene, which extracts columns of genes from supplementary tables. Genes are given as human symbols even where the study used another organism, and not in the table's order.

Column: ao5c05610_si_001.pdf-80-C3
Genes (13): BBS9 C12orf57 C4A C5 C6 C7 CNOT11 MIEN1 PLAC8 POLR3E POLR3F POLR3G SUPT20H

Column: ao5c05610_si_001.pdf-82-C18
Genes (8): C4A C5 C6 C7 CNOT11 MIEN1 POLR3G SUPT20H

Column: ao5c05610_si_001.pdf-83-Atom_1
Genes (14): BBS9 C12orf57 C3 C4A C6 CD82 CKLF CNOT11 MIEN1 PLAC8 POLR3E POLR3F POLR3G SUPT20H

Column: ao5c05610_si_001.pdf-84-C37
Genes (6): BBS9 C4A C5 C7 MIEN1 POLR3F

Column: ao5c05610_si_001.pdf-84-C36
Genes (5): C5 C6 C7 MIEN1 SUPT20H

Column: ao5c05610_si_001.pdf-85-Atom; ao5c05610_si_001.pdf-85-Atom_2
Genes (5): CD82 CKLF MIEN1 POLR3E POLR3F

Column: ao5c05610_si_001.pdf-86-Ru1
Genes (10): BBS9 C12orf57 C3 CD82 CKLF MIEN1 PLAC8 POLR3E POLR3F SUPT20H

Column: ao5c05610_si_001.pdf-86-C32
Genes (13): BBS9 C12orf57 C3 C4A C7 CD82 CKLF CNOT11 MIEN1 PLAC8 POLR3E POLR3F SUPT20H

Column: ao5c05610_si_001.pdf-87-C18
Genes (6): C4A C5 C6 C7 MIEN1 POLR3E

Column: ao5c05610_si_001.pdf-87-C13
Genes (5): C4A C5 C6 C7 POLR3G

Column: ao5c05610_si_001.pdf-88-Atom_1
Genes (7): C3 CD82 CKLF MIEN1 PLAC8 POLR3E POLR3F

Column: ao5c05610_si_001.pdf-88-Atom_2
Genes (8): C12orf57 C3 C4A CKLF MIEN1 POLR3E POLR3F SUPT20H

Column: ao5c05610_si_001.pdf-89-C32
Genes (9): BBS9 C12orf57 C3 C4A CKLF PLAC8 POLR3E POLR3F SUPT20H

Column: ao5c05610_si_001.pdf-89-C37
Genes (9): BBS9 C3 C4A C5 C7 CD82 CKLF MIEN1 POLR3E

Column: ao5c05610_si_001.pdf-89-C36
Genes (11): BBS9 C12orf57 C3 C4A C5 C6 C7 CKLF PLAC8 POLR3E SUPT20H
